Paper: PMC10226423
Source: Rummagene, which extracts columns of genes from supplementary tables. Genes are given as human symbols even where the study used another organism, and not in the table's order.

Column: fbinf-03-1120290.nxml--Gene_name
Caption: top 15 genes that most frequently appeared in the upper-left gate are listed in **Table 1**  List of top 15 genes that are most frequently under-detected in scRNA-seq and their frequenciesAHNAKEIF4G2XISTCSDE1DSTDDX17FN1SRRM2FLNAYWHAZCOL3A1ITGB1PRRC2CCOL1A1GNAS
Genes (14): DDX17, FN1, SRRM2, GNAS, YWHAZ, CSDE1, PRRC2C, COL1A1, COL3A1, FLNA, ITGB1, AHNAK, EIF4G2, DST
